Source: Rummagene, which extracts columns of genes from supplementary tables. Genes are given as human symbols even where the study used another organism, and not in the table's order.

Genes (6): CYLD FADD FASLG NLRP6 TLR3 TNF
Column: JCMM-29-e70582.nxml-TABLE_2-Entrez_ID; JCMM-29-e70582.nxml-TABLE_3-Unnamed_0

Genes (31): ANXA1 APOBEC3A B2M BNIP3L CD55 CD58 CR1 DYSF FCER1G FCGR3B FPR2 HMGB2 IFNGR1 ITGAM LILRA5 LILRA6 NLRC4 PADI4 PTPRC RAB27A RIOK3 S100A8 S100A9 SLA SRPK1 TLR1 TLR6 TLR8 TNFSF10 TRIM25 VNN1
Column: JCMM-29-e70582-s002.pdf-0-Gene

Genes (30): ACTR3 AKIRIN2 CASP1 CCL5 CD164 CD4 CSF1R ETS1 HLA-DMA HLA-DMB HLA-DRA IL10RB IL17RA IL27RA IL32 IL7R LFNG LILRB3 LIME1 MAP3K5 MSRB1 NMI POU2F2 RPL13A RPS19 SIGLEC10 SKAP1 SPN ST6GAL1 TRIM28
Column: JCMM-29-e70582-s002.pdf-0-Gene_1

Genes (31): CCR7 CD22 CD247 CD27 CD3E CD6 CD7 CD74 CD79A CD79B CD81 CD8B CTSW GNLY GZMM HLA-DPA1 HLA-DPB1 HLA-DQB2 HLA-DRB1 LCK LEF1 NCR3 PI3 PLD4 PRF1 SIT1 SPON2 TCF7 TP53 VPREB3 ZAP70
Column: JCMM-29-e70582-s002.pdf-0-Gene_2

Genes (32): ARHGEF2 BIRC2 BIRC3 BOK CASP8 CAV1 CFLAR CYLD DNM1L FADD FASLG FZD9 IPMK ITPK1 MLKL NLRP6 OGT PELI1 PGAM5 PPIF PYGL RBCK1 RIPK1 RIPK3 SLC25A4 SPATA2 TLR3 TNF TP53 TRPM7 YBX3 ZBP1
Column: JCMM-29-e70582-s002.pdf-1-Gene

Paper: PMC12049152
